Gene lists read by software from the paper's tables and supplementary files (Rummagene). Names were converted to human gene symbols, whatever the organism studied; row order is not kept.

Genes (12): PNPLA3 TOR1B HMBS TM6SF2 EFNA1 HSD17B13 CENPW SERPINA1 APOE MTARC1 MAFB ARHGEF28
Column: 40246_2025_872_MOESM1_ESM.docx-1-Gene

Paper: PMC12821875
